Source: Rummagene, which extracts columns of genes from supplementary tables. Genes are given as human symbols even where the study used another organism, and not in the table's order.

Genes (5): JAK2 TYK2 JAK3 CSF1R JAK1
Column: crc-22-0336-s09.docx-0-JAK_inhibitor_kinase_profile_IC50_nM
Caption: and CSF1R, respectively, cerdulatinib and pacritinib inhibit both JAKs and CSF1R at submicromolar concentrations (**Supplementary Table S2**)  JAK inhibitor kinase profile  Click here for additional data file

Paper: PMC10035520
